Source: Rummagene, which extracts columns of genes from supplementary tables. Genes are given as human symbols even where the study used another organism, and not in the table's order.

Genes (1803): THAP5, MYO19, TEP1, POLR1B, NUP54, SCUBE1, LCN8, CCDC82, TMEM232, CALHM6, GTPBP10, GOLGA6L9, HSD17B3, ATG10, PSCA, ZNF302, NDUFA10, DYNC1I2, RNF114, SH3GL3, HEBP2, HSD17B12, CLDN12, SNRPE, GLI4, NEFM, ACVR2A, GIGYF1, MPG, RAD51C, GP6, SLFN5, DPM2, MSH2, MTHFSD, ADARB2, GLIPR1L2, RWDD3, VPS33A, FN3KRP, PCGF2, SLC25A37, TAF1B, SPOCK3, DNAJB12, MPHOSPH10, CARNMT1, PI4KA, RAB43, CHCHD2, RPL13, CYP21A2, RAB29, SLC44A5, SPDYE6, CADPS, MSH3, RIMS2, MED24, PRSS53, SFMBT1, CENPP, PCNX1, GSN, TAS2R30, ZNF879, HDDC2, CASP4, CCHCR1, CLEC12A, ORMDL1, SIGLEC14, FRRS1L, SLC36A1, PRDM15, PEX6, GBP3, GNMT, DCTN5, NAA60, XRRA1, OS9, WWOX, ARHGAP11B, PGAP3, RGPD8, MTHFS, LIN54, DRD1, LARS2, ANKLE2, ERCC3, LDLRAP1, PRELID2, YEATS4, TMEFF2, PILRB, SRP72, DEF6, CHKB, DDT, AP3B2, TUFM, CWF19L2, CNOT11, ADA, TUT4, PSMG4, ERMARD, TDRD3, L1TD1, VIPAS39, BKGD, ANO5, DR1, NAAA, DCAKD, WDR73, SLC22A31, CEP78, TTC6, CBLN1, ARPP19, CCR1, PXYLP1, SIGLEC8, TONSL, TTC12, VMAC, HOXB2, SH3BP5L, GNG10, ANGEL2, OGFOD3, TTC3, PANK1, IFRD1, ACSM6, TAMM41, SERHL2, RNF168, NEK1, SLC68A1, CCDC9, CHTF8, WDR11, GTPBP1, OR11H7, NOD1, CETP, CLBA1, ADHFE1, P2RX2, PPIL3, ITGB3BP, PROZ, RPSA, CPT1B, PTGR3, EIF4B, ZNF605, RNASEH2C, FLACC1, CYP27A1, PAX8, AMT, CHD1L, ARFIP1, ATP8B3, UACA, VANGL1, PAM16, CRTC3, CSTB, HLA-DOB, CARNS1, DMXL2, MYBPC3, AKAP3, FASTKD4, SLCO2B1, UROS, RPS18, THBS3, PLEK, LSG1, TEKTIP1, ALKBH4, CIB1, JCAD, TSTD1, SLC25A27, PUS10, COX18, MAB21L4, WDR97, TCN2, LY6K, TNFRSF14, ENOSF1, PM20D1, ANAPC13, PCDHB2, PPIE, FAM162B, COX16, CTNNBIP1, PROC, ACOT7, C4orf33, NBPF9, HLA-DQA2, GGTA1, RPL36AL, PDCD6IP, LGSN, NMRAL1, POLI, ZSCAN29, GATAD1, IRGQ, MARVELD1, VASH1, TAFA1, RRP36, DAGLA, KMT2C, TNNI1, LRIT3, SGCA, ZNF334, TNFRSF10C, ARVCF, TOGARAM2, ZNF90, ZNF519, GPR83, MAG, CAMSAP3, EMP2, CPLX1, ATXN3, C1orf50, SPPL3, HLA-DQB2, CCDC12, ELOVL1, ZNF443, THOP1, SUMF2, PCBD2, WDR36, UCHL5, EXOC4, ALPK1, DHX36, MRM2, C7orf25, RBBP5, SLC38A10, CYB5R1, DMAC2L, CCT3, LDB3, RFC4, RSRC1, RTL10, STAT1, UTP15, LHX4, ZNF124, DOP1B, MED19, HLA-C, B3GLCT, MIOX, GGNBP2, CBX5, PSMB9, ATOH1, LYPD6, AP3S2, AADAT, WDR90, URB1, AMY2B, ESPL1, ROBO3, VAPB, QTMAN, EME2, RBM11, FZR1, SPTBN2, ACER3, SLC25A25, PON1, RHBDL3, BIRC7, AGAP4, ARHGEF7, SLC18A2, JKAMP, CAPS2, KLRK1, MAN2C1, CHAF1A, GSK3B, TMIGD1, ADAMTSL1, TMEM26, MMEL1, MXRA7, OSGEP, CFHR3, LMAN1, TMEM255B, MAPK12, TMBIM4, ALDH7A1, CALHM5, ATP7B, TRIM73, ZC3H3, ARL14EPL, CTNNA1, RDH5, TTC4, MX1, POU2AF3, MRPL48, GCC2, DNAH6, CYBC1, SMYD4, GCN1, CCNB1IP1, DDX55, PNRC2, CCDC32, MTFR1L, NPHP4, SMPD2, KCNK17, PSD4, TRAP1, GATM, SPMIP8, TESK2, OCEL1, HIBCH, SERPINA11, DYNLT5, BEND6, TAS2R43, ACAT2, DGCR8, SUPT4H1, NEIL2, VAPA, SYS1, ADAM32, FBLL1, STX4, TM2D1, LCA5L, CCDC57, EML3, SMG5, CHURC1, PRR4, EEF1AKMT3, B3GALNT1, LRWD1, CCDC196, TTC24, HSD3B1, SPATA33, KLC2, ZNF585B, UBXN6, CYP2D7, ZNF211, LRRIQ3, VARS2, TOMM40, DNAH12, ZNF114, SV2A, GTF2H1, SENP7, DOC2A, COL28A1, DCXR, COPB1, SIGLEC12, GNPAT, POGLUT1, ACTR8, SNX31, HSD17B14, C1GALT1, RWDD4, SLC5A8, MRE11, QRICH1, MS4A14, UPK3B, RABGAP1L, VWA5A, ADH1A, FAHD1, CDK5RAP3, RAB6A, CDC16, GALNT13, ZNF544, IRAK1BP1, ZC3H8, U2AF1L4, SNUPN, CPNE1, PIGN, EDEM3, WDR3, SPATC1, C1QTNF4, GABPB2, F2R, ANKRD40, AMH, HSDL2, GPR157, ITPRIPL1, RARRES1, PLGLB1, ESPNL, TRAF1, C17orf100, MANBA, MTNAP1, ERAP1, RPH3AL, TSPAN32, DRC8, HMBS, ZNF804A, PCDHGB7, GAD1, MYPOP, MAP3K3, ACSBG1, GSTT2B, PPDPF, LCLAT1, EXOSC8, MAPK8, SNX1, URM1, ZNF574, BSCL2, ABCB9, CNR2, SPG21, ADH1C, GRB10, DLG5, VWDE, OXER1, TMED6, OR7D2, ZGRF1, MRI1, CLXN, ZNF83, NUP107, ZNF189, MAPKAP1, MYCBPAP, FAM228B, INPP5B, CYP2E1, ABO, DNAJC15, MICB, CLEC18A, CC2D1B, LINS1, CCZ1, FRRS1, DDX31, DIP2A, MYH7B, AS3MT, MSH4, SETD9, ENTREP1, MPHOSPH8, LARS1, SMIM19, SMDT1, ANKRD36B, FKBP8, APAF1, VPS53, SPATA13, AHI1, ZNHIT6, CDC42SE1, C1QL3, VCPKMT, SNX22, ELAC2, PDE8A, SLC25A29, TTC19, IKBIP, TWSG1, EPG5, RBM6, NOSTRIN, PGLYRP3, XPC, HPX, CYP4V2, PIGP, NDUFC2, MLIP, SUCLA2, CDH6, TGM1, KRTAP4-1, DECR2, SLCO4C1, RASGRP3, MSI1, TMEM80, CWF19L1, LGALS9B, D2HGDH, SLC35A5, ZNF775, UPK3BL1, FKBP1B, TXNRD2, FMOD, ARL17A, EMILIN3, CTSS, FAM228A, AP1S1, MBLAC1, ZDHHC21, TRIM69, FAM227B, PYROXD1, WHAMM, PMS2, TNKS2, PSMC3, ZNF514, NUBPL, MLKL, SFXN2, ZNF780A, CCDC40, ZNF575, CPNE3, LRRC57, NLRC3, CMPK1, BARD1, PGAM1, ZSWIM7, ZNF749, LSM12, KANSL2, KRR1, THEM4, OXGR1, C15orf40, LEMD2, AMFR, SLC26A1, CENPQ, CLEC18C, CCDC77, RPS26, CYP2C8, ATF6, FBXO43, PSMC1, TFB1M, ARL17B, BTBD16, CYP4F11, IMPA1, CPLANE2, ZNF23, CCNO, CZIB, MMP25, CCDC7, NPHP3, USP45, CD151, ZNF800, MAPDA, MAST2, PLCD4, TAS2R46, CRCP, SNX16, GLTP, DDX11, TAF9, NIT1, VPS13A, ZNF25, VAMP1, TSNARE1, TNNI3K, LRRCC1, TMEM250, BTNL8, TAS2R14, UFSP1, DGKI, PSMC5, UTP14C, GALNT12, BDH2, NMNAT3, ERCC6L2, RCVRN, PXK, ZNF155, CLHC1, TAS2R5, PNLIPRP2, PGP, CFAP184, P2RY12, ARHGEF19, KANSL1, ATP6V1E2, ARHGAP24, H6PD, KRT7, UBA7, TMEM218, TOMM7, MAF1, NPIPA1, SLC25A41, TRPV2, OR13A1, DIRAS1, PKN3, SYNGR1, SHC2, ABCC6, CNOT6L, WARS2, PF4V1, PKDREJ, NUP85, TCTN3, METTL18, PCGF3, LDAH, ZNF513, WDR18, DDTL, SULT1A1, DRICH1, SF3B3, CHPT1, FAM53A, NPNT, TRPV3, TTC32, C15orf61, TIMM10, COPG2, MICAL3, PAPSS1, ST7L, GSPT1, FADS2, BTNL2, ARHGEF11, GPR19, ULK4, ALDH3A2, ATP6V0A2, RHD, MCF2L, HINFP, MSL1, AKR1B15, NELFCD, STX2, DHFR2, TADA2A, ASNS, HAUS4, TRMO, LTBP3, MXD3, MROH6, SNRPC, MAP2K4, GSTA4, SRA1, GFRA1, DPH6, YJEFN3, SPINK5, ACAD9, PARP4, DCAF4, SH3GLB2, PPWD1, VMO1, SUMF1, RSPO4, NMRK1, GSTM3, ZDHHC4, BBS2, CTSF, ANKK1, SPAG8, MIGA1, GSDMB, TESMIN, CTNNA3, CLEC12B, SLC29A3, DAZAP1, CAPS, RFX7, RIGI, ZFP37, CRMP1, RNF183, CEACAM18, SYMPK, RBMS2, TPSD1, PHKB, RNF123, GPR17, YTHDC2, DIPK2A, SNAP29, CAB39L, TMEM50B, TMEM220, TTF2, MAP3K11, TSEN34, WFIKKN1, ARL6IP1, KLK3, HES6, SLC41A3, PTPN12, SETD4, TMOD2, SEC11A, UPK1A, PCDHB8, ADAT2, CASP9, B3GAT2, DEFB1, CCDC163, MROH7, TMEM144, VWC2, RPS23, KRI1, C5orf22, PIP5KL1, ZNF589, FLOT1, RHBDL1, CDC26, FAM241A, SLC25A51, PTGR2, OPN4, SIRAL2, IFNAR1, LRRC61, CATSPERG, MIF, PCMTD1, HEYL, IVD, HSPA12A, SCFD2, MLST8, GNB5, ACCS, CENPU, KLRC4, AK9, ZNF623, TRIP11, SSUH2, BTNL3, GGH, SLC22A5, SH3YL1, RPS9, OR52N2, UBA2, CLDN8, EXOSC4, TRIM66, SPC25, UBXN4, ZNF502, MRPL54, CRYBB3, OSER1, NTAQ1, GGT1, SCRN2, ADCK1, KIF17, XPNPEP3, CSGALNACT1, AOPEP, CNGB3, ERO1B, COX6A1, WDR75, SULT1C3, SEPTIN12, WRN, DHFR, CCDC127, SLC71A2, NFRKB, MAP1LC3A, GFM1, LRRC37A2, INVS, LIAT1, NXPE3, TMEM179B, BLOC1S2, PTER, EBPL, ZNF236, ERAP2, GOLGA6L4, NUDT13, CDK2AP1, TYW1, FIS1, RUFY2, RABGEF1, DVL3, RSU1, WNT3, ALG11, DNAH10, GPR180, SPTBN5, LHCGR, IQCB1, GPX1, RPS11, LIPT1, MTMR3, NDUFA6, NTN5, CRB2, L3HYPDH, YTHDF2, CFDP1, TMEM143, CCL25, FBH1, MMP23B, CEACAM21, PPIP5K2, ZFAND2A, PAX6, METTL27, SPATC1L, WDR41, ZNF496, CHID1, POGK, KCNJ13, DHX58, DTD2, PON3, HEATR4, ALG1L2, SEC61A2, RPL9, SPDYE4, CDA, UMODL1, DNAAF5, LYG1, PSMG1, FAM227A, C11orf96, TMEM225B, DBF4B, MRPL9, NSUN6, PDZK1, FAAP20, KRT12, TCF19, BIN1, CHRAC1, ZNF320, SMUG1, NAPG, CTSW, NKTR, MTR, CCS, SUSD1, COLGALT2, CARS2, ZP3, MILR1, ITPR3, ZNF786, SYNRG, EML2, IHO1, CIAO1, ABHD8, P2RX3, SLC13A4, SLC35E2B, TVP23B, TMEM198, METTL26, FRA10AC1, LGR5, SARS2, NPRL3, IMMP2L, ZNF559, TIE1, FKBP2, GGCX, FUT8, FJX1, GNB1, CLOCK, TMEM273, INHBB, ADAM29, CASP7, ANKRD65, ZNF436, TIPIN, KNOP1, GLRX5, ZNF197, ZNF273, NVL, SRR, LSS, SLC27A5, ADH4, TAPBPL, SIRPB1, TRMT44, LCMT1, CEP192, ZNF431, ADAT1, HORMAD1, H3-3A, TOP3B, WEE2, MYO5A, BSPRY, LRRFIP2, EIF5A, SLC25A39, STX17, FLRT1, RPA3, KIAA0753, SUOX, ATF6B, DRAM2, FAM149A, PRXL2B, PIGM, PGLYRP4, IGFALS, A3GALT2, TMEM106C, ZNF493, ERCC2, RNF43, SNX11, CER1, ZNF681, LYSMD4, SCAPER, C9orf72, GPX7, CENPK, L3MBTL2, ZNF266, BMPR1A, PHOSPHO2, ATP5IF1, TSGA10, CYP4F3, LPCAT4, CCDC122, CTC1, NUTM2E, HELB, PSORS1C2, BTRC, TP53I13, FOXN2, CKAP2, CPSF2, MRPL21, LUZP1, ASCL5, PMEL, MED15, RHOH, TAS2R10, GLYATL2, TAF1C, TPGS2, ACSM1, OGDHL, MERTK, CFHR1, APIP, STOML1, FLCN, TDRD6, HSD3B7, PPCDC, TIGD6, DGCR6, UGGT2, PRPF4, ZNF528, CCDC154, TMEM175, HNRNPA1L2, LRCOL1, GNPDA2, ANKRD36, MASTL, BEGAIN, ACP6, RASA4, RPAP1, GOLGA8B, FRS3, RBM44, S1PR2, CRISP3, FBXL2, ITPA, ZNF384, LRGUK, ANKDD1A, ATP6V1C2, HAGH, MZT2A, IFI27L1, TUBG2, CCDC60, C20orf96, RHOD, SULT1C2, NEK11, CFAP410, NME6, CFAP44, LRRC46, ATP23, CAT, FLYWCH1, LNPK, RNF8, ZNF506, FTCDNL1, EPHB1, FAM180B, MOCOS, UROD, IL23A, RAPGEF4, ANKRD50, NT5C3B, TENM4, EFCAB5, MRPS7, KRT39, AMACR, UTS2, P2RX4, AP5M1, SYCP2L, VSTM2A, GOLGA8N, NDUFA11, CAMTA2, KCNG1, ANAPC4, DHX32, SNTB2, IGHMBP2, HESX1, C11orf21, METTL2B, MTRF1L, ARL16, WFDC3, WDR25, TRIOBP, CCSAP, TEKT5, NIFK, CLNS1A, ADM2, THNSL2, MDGA1, CROT, FAM114A2, HMGXB3, POMZP3, NOXRED1, COX7A2L, TTLL9, EXOSC6, NXPE4, ZXDC, TMTC4, NUPR2, KLRC1, CYP2C18, TYW2, TDRD12, PLEKHO2, DHX34, LRRC15, ZNF415, C4A, TGOLN2, CRACR2B, EPHA5, RPP14, HTR1D, TTC38, DISP1, TRNT1, NBPF3, LRRC36, PLGRKT, MEI1, DPY19L2, ZNF254, MYL4, XKR9, IFITM5, TRPT1, SPATA20, TAS2R50, TMTC1, RALGAPA1, INTS1, CPA5, ZNF235, FBXW8, CSDC2, ZNF554, SAXO2, PRELID3A, MUTYH, EMC1, CCT8, CISD2, FTSJ3, CLCN7, KLHDC4, CCNK, PARK7, POLR3G, ACYP2, NATD1, SAAL1, FBXL20, CHMP4C, TBKBP1, SNX19, GFI1, KRABD2, RIBC2, SIRT3, YPEL3, FOXRED1, CFAP70, KHDRBS2, TRIM4, ERV3-1, RITA1, CEP97, PPP2R2D, HAAO, APOBEC3D, ZNF34, YWHAZ, EIF4G3, RMDN1, GPR108, SNX2, GNA12, SLC60A2, NUTM2B, AGFG1, NDUFAF1, MED28, AFG2B, DNLZ, YPEL4, ADCY4, NUDT2, MED25, TYW1B, NNT, RCCD1, SLC35E4, TMEM170A, LRRC37A, NME1, COMMD2, FIGNL1, PYROXD2, LEKR1, GRK4, FHIP2B, SLC22A3, CTBP1, CXCR4, QRSL1, WASHC3, MAP7D1, SGSH, ZNF584, ZNF112, TM4SF20, WDR27, TMEM231, PDHB, CEP57, EXTL2, PNMA8A, NDUFS5, FABP2, FBXO27, TPRA1, PROCA1, DCT, IFIT5, GPER1, SRP68, TSPAN10, TDG, ZFP30, DYNLT2B, MICA, MRC1, CCDC134, UVSSA, ZNF160, STEAP2, PCYOX1L, CKB, CPSF1, MCM8, MYOM2, B3GALT6, DNPH1, FAM161B, PRR12, UNC50, RAB2A, CNIH4, SLC6A13, NPEPPS, KNSTRN, VPS8, SOHLH2, STMP1, SRD5A3, NOC3L, G6PC2, COQ5, PKIB, SMTNL1, NEK4, PARVG, MRPL34, IMMT, KRTAP5-8, PTPA, KRT36, SIGLEC16, NIPAL4, SKIC2, MORN1, WFDC10B, SNX32, SLC7A6, CRELD2, SEC31B, MEGF9, CDRT4, ARMC1, IRF3, ARHGEF35, NLRP2, POLM, BARX1, ITLN1, ZNF362, CHAD, GPN3, QTGAL, ZNF223, RFT1, ZNF175, CD8B, DNAAF3, MACF1, RAB40C, KLKB1, CDK10, MIOS, NUCB1, HSD17B13, LMOD2, LILRA3, AGA, ABHD17C, VXN, MAGI2, UPB1, HEPHL1, RABL6, COX6B1, RRN3, PDK2, CLDN18, UBXN2A, TAS2R20, CCL14, SLAIN1, TAS2R31, DAP, SFXN4, PCP2, TMEM8B, NSA2, HSPBAP1, LONP1, GRIA4, BICDL2, CRHR2, BRICD5, NARF, STON1-GTF2A1L, DISP2, POLR1A, IFT46, VPS9D1, TENT2, CHCHD5, WIPF1, NT5DC2, GTF2A1L, TREH, FRMD1, IBTK, HYAL3, ZPR1, L3MBTL3, TLCD3A, CSE1L, FKRP, IQCN, ZNF117, KEAP1, DRC12, RNF14, ACSL6, C17orf75, HLA-DRB1, CENPV, CHST13, CLEC16A, TMED9, FAM131C, ZNF304, PILRA, MRPL4, CD59, ZNF483, UMAD1, DNTTIP1, USP53, ZNG1A, CELF4, SLFN12, SEMA5B, GSTT2, SMIM20, EFHB, GPIHBP1, CEP63, ZNF660, PROM1, CNTF, LIMD1, PHF10, MCC, GRHPR, TMPRSS3, ATP5MC2, HRNR, PRDM8, HLA-DQB1, DNAJC18, MYO15A, MTMR9, CUL7, ZNF568, TAP2, WWP1, BHMT2, RCBTB1, GNG4, NIPA1, DDX59, FOXI1, FAM153A, MMUT, FTCD, ASB6, TPRKB, NSF, SHF, SPDL1, MORN3, FAM178B, ELP3, EPB41L4A, DSG3, RGS12, NPLOC4, DYNC2I1, CYP2D6, MTERF4, RPL12, DNAJA4, TAS2R4, TRMT61B, VCL, BCR, MTRES1, SLC38A11, ACOT4, TRIM65, STOX1, MOGS, ZFP90, PIGV, NTPCR, ZFAND1, IQGAP1, HDHD2, GET1, ZNF257, STYXL1, ZNF736, ZMYND12, ACOT1, CCDC171, GLB1L, FUT2, PNP, NDUFA3, BORCS7, GLMP, MPHOSPH6, ITIH4, SFI1, PALM3, ABCA6, GAA, RCL1, MRPL39, MYLK2, CIAO3, GABRA2, B4GALT5, ZNF79, DIS3L, RTCB, KYAT3, NUDCD3, IFT38, ACTR1B, NUCLEOLIN, DFFB, ALDH16A1, CCZ1B, ATRAID, PAQR6, SMARCD2, MAPK4, PCDHA1, MYO18A, CLTCL1, MANEA, PRKAR1B, DPYSL4, SMIM3, MAPRE3, PRMT7, PCDHA7, ZNF717, EXO5, GYPE, GSTT1, EMB, MUC20, GSTZ1, ANKRD24, WIPI1, C11orf65, ZFYVE19, GBP7, GNA14, AP4M1, ACR, HLCS, AASDH, LYNX1, SESTD1, NQO2, ATOH7, TDRD5, PPP6C, APOBR, CRIPTO, MTO1, RBL2, ALDH9A1, IFT74, ZNF561, CARD6, COQ6, C6, MRPS9, ZBED2, PSORS1C1, SLC52A1, EFCAB13, PLA2G4B, BLTP3A, TAFA4, MCM3AP, EIF2A, DDO, NDUFAF4, ZNF283, MMP16, DMAP1, CNTLN, C2CD2, STRC, TMEM9, CEP104, SASS6, MAEA, RNF40, OMG, C6orf163, CCNT2, CYREN, SPATA6L, TC2N, RWDD2B, NRBP1, POLD3, SAMD12, PRELID1, DDX20, KCNS3, CAPN12, DHX57, GUF1, ASAH2B, LGALS9C, OCIAD1, PRMT6, MROH8, GSTO1, LTBP4, IQSEC3, EXOC2, RNASET2, RHCE, RHOT1, ZNF500, ATXN7L2, PHLDB2, KRTAP5-9, KAT8, SCAMP5, PTGFRN, ZNF417, TXNDC11, PIWIL2, ZNF738, COL1A1, INO80E, HLA-DRB5, GRM2, PCDH20, LHPP, DNA2, VKORC1, UBA52, CTSB, GRIN3B, POLE4, ALDH8A1, HMG20B, CABCOCO1, ZNF772, RNF152, NSUN7, HDAC10, METTL17, TRIM37, CCDC13, USP20, NPIPA5, GABRA4, CCL4, FAM167A, TNNC2, TOX2, DHRS1, LY6G5B, TMEM200A, AGAP6, MARK3, UGT1A4, RNGTT, SLC35B4, PPFIA1, ASNSD1, NAGA, RDH13, LDHC, CIB2, GBP5, RPL14, MRPS10, AXDND1, KLRC2, GSC, TPSB2, CPNE8, ATP13A4, YBEY, CCDC9B, TBP, CARD11, NCLN, TOP3A, AP1S3, PDZD8, GXYLT2, SALL4, AMDHD1, WDR5B, CCDC18, HDGFL2, NMB, CCDC92, HSF2, RIF1, HLA-DQA1, CROCC, VN1R1, POM121, A4GNT, KCNH6, LYRM9, CPNE7, THOC5, CCDC125, WDR6, ANKRD13D, RPS16, RBM43, ANXA6, FRK, PRSS35, AKIP1, GSDMA, TMEM129, MGRN1, ZNF100, PRCP, PEAK1, TREX1, POC5, HSD17B1, CFAP157, NSUN2, MLXIP, RETNLB, ZNF764, MCOLN2, NAGK, IL1RN, PRKD2, RMND5B, TBC1D2B, B4GALNT2, RAD50, SYCE1L, AVPR1A, MGME1, DAGLB, TINCR, MGMT, LEFTY1, ZNF132, FN3K, MTG1, CNOT9, HRCT1, ANKDD1B, UBLCP1, CSGALNACT2, SLN, JMJD7, CDRT15, PLEKHB1, WDSUB1, PCDHB16, ZNHIT3, TEN1, SLC2A8, TGFB1I1, STEAP3, BIVM, MARK1, RNF166, TEX264, LIG3, NPHS2, HEATR3, POLR2J2, ZNF600, AMIGO1, MED10, ZNF529, BCS1L, CYB5R3, TRAPPC4, PLA2G4C, ATP6V1D, CCAR2, REEP5, FSCN3, POFUT3
Column: Table2.XLSX-Small_Intestine-ID
Caption: Click here for additional data file

Paper: PMC9478571 (part 1 of 3)
